Paper: PMC8277716
Gene lists read by software from the paper's tables and supplementary files (Rummagene). Names were converted to human gene symbols, whatever the organism studied; row order is not kept.

Column: v1.xml-TABLE_C7-Unnamed_0
Genes (16): BRAF, DAXX, DUSP1, DUSP16, DUSP2, FGF14, FGF7, FLNC, HRAS, KRAS, PAK2, PLA2G4E, PPP3CC, TGFB3, TGFBR2, TRAF2

Column: v1.xml-TABLE_3-Unnamed_0
Genes (20): BRAF, CACNA1D, CACNA1H, CACNA1S, DUSP7, FGF3, FLNC, MAP2K6, MAP2K7, MAP3K7, MAPK3, MECOM, MRAS, NGF, NRAS, PRKACG, PTPN7, PTPRR, RASGRF1, RPS6KA6
